Gene lists read by software from the paper's tables and supplementary files (Rummagene). Names were converted to human gene symbols, whatever the organism studied; row order is not kept.

Genes (6): HSD11B1 APOB APOA1 C4A TG C3
Column: 40123_2023_Article_650.nxml--Unnamed_0
Caption: Furthermore, in logistic analysis (Table **4**)  Logistic regression analysis of serum risk factors for nAMD and PCVP valueaGenderAgeHDLLDLTCTGAPOA1APOBC3C4

Paper: PMC10011263
